Paper: PMC11172763
Source: Rummagene, which extracts columns of genes from supplementary tables. Genes are given as human symbols even where the study used another organism, and not in the table's order.

Column: ijms-25-06033.nxml-Table_1-Trait
Genes (18): PRMT6, IRF1, SGSM3, NTN5, KDM5A, DNAJC16, MUC1, GGCX, CSF1, PHTF2, MAP3K11, PABIR1, DPYD, RICTOR, NR1I3, DIP2C, PRKCI, MIER1

Column: ijms-25-06033.nxml-Table_2-Trait
Genes (10): MAPK3, DDHD2, NFE2L2, MSH6, PRKCE, STK24, GLT8D1, ABO, WHAMM, PJA2

Column: ijms-25-06033.nxml-Table_3-Trait
Genes (30): PPIA, KLHL24, IMPDH2, CHRNB1, PSMB10, CASP9, CA3, THBS3, GPX1, NEU1, LDHA, KBTBD2, FKBP5, LNPEP, UCN, MANBA, ACVR2A, LAMC1, BTN3A2, PNMT, TOP2A, MAST3, NEK4, ITIH4, KCNMA1, MGMT, WNT6, POR, NRG4, SLC22A4

Column: ijms-25-06033.nxml-Table_4-Target
Genes (13): PSMB10, KLHL24, FKBP5, CASP9, NEK4, MGMT, LAMC1, GPX1, LNPEP, TOP2A, ITIH4, CA3, LDHA
